Paper: PMC8252845 (part 48 of 57)
Gene lists read by software from the paper's tables and supplementary files (Rummagene). Names were converted to human gene symbols, whatever the organism studied; row order is not kept.

Column: mmc5.xlsx-TotalGO-Unnamed_613
Caption: Multimedia component 5
Genes (96): MYLK, PKIA, INTS6, CTNND1, UBR5, TNF, ZEB1, FZD6, DR1, HMGA2, TICAM2, ESR1, BACH1, TRPS1, PDCD10, TREM2, SPIN1, PICALM, MORC3, PPARA, ETS2, TSPYL2, MYC, BRPF3, ZNF611, POU2F1, HLA-G, RAB12, ALK, RAB14, EIF4G1, FZD3, SOCS4, AGO1, IFI27, RNF2, SMAD1, NR4A3, HDAC8, RXRA, FBXO31, ZFP36, IL34, RDX, HELLS, ETS1, HPSE, STAT5A, PRKCZ, PCK1, SERPINB9, ADAM9, HIF1A, SREBF1, TIA1, CYP19A1, KDM2A, NF1, BRCA1, JAK2, BTRC, CD24, MGST2, RGS5, SP7, TFRC, E2F2, MARCKS, MMP1, MAPK8, LZTS1, CCN1, FANCA, RTN4, ARID2, MAP2K3, GDNF, ABCC1, UBE2A, ILK, FBN1, CAMK2G, IKBKE, MCC, INPP5F, PIK3R1, GPNMB, MYD88, CDK19, BACE1, TNFSF13, ARIH2, SMAD3, NAIP, TGFB2, ZFPM2

Column: mmc5.xlsx-TotalGO-Unnamed_614
Caption: Multimedia component 5
Genes (90): CD274, SRCIN1, NRP2, CENPF, ERN1, NCOR2, UBE2C, SOX5, HIF1A, NAIP, RXRA, UBR5, PSMD9, PLAG1, SFPQ, RELA, GCFC2, MTDH, BMP7, ONECUT2, INPP5F, CYP2U1, ABCB1, SAPCD2, PDE4B, MAP4K4, IMPDH1, AGO4, CHUK, MRPS27, DRD1, PAX6, TRAF6, CCNE2, GRM7, NKX3-1, FAM91A1, HNF4G, TGIF2, PRMT5, PKP4, PTPN1, EPHA2, EIF4G1, NPEPL1, ID1, INPP5D, MTSS1, TRPS1, GPC3, ZNF83, MTOR, HMGA2, TNFRSF11A, PRKAR1A, EGLN1, C1QTNF9, HOXB3, CCL7, STK40, TRADD, RNASEL, SRC, MACC1, MYLK, RBBP8, KLF6, FURIN, CISH, SDCBP2, ING4, MAPK7, PADI2, CCN1, TCF21, LGALS9, HPSE, ISCU, ETS2, OTUB1, SATB1, SLC33A1, CACNB2, PCGF2, IL6, CCL20, NR2E1, VEGFC, ERCC2, MAP3K1

Column: mmc5.xlsx-TotalGO-Unnamed_615
Caption: Multimedia component 5
Genes (92): RND3, BID, ZFPM2, PDLIM5, SOD3, RELA, PTTG1, SGPL1, RAD23B, SNCA, SEMA4D, HDAC9, CCNE2, COL4A2, NPAS3, ARHGAP5, SMAD5, RXRA, ZNF248, SLIT3, TFEB, CYP7B1, JAK2, DOCK4, HIF1A, ELF5, NEFL, RUNX3, TFAM, MTOR, KCMF1, MCL1, SMC1A, DKK1, FMR1, MYLK, CARHSP1, SRCIN1, NRP2, KLF6, DICER1, ROCK1, BAP1, CARM1, STOML2, NOVA1, MUC1, AKT2, BCL6, SATB1, MALT1, HSD17B1, REPIN1, CARD11, WWC1, ATR, BMPR1B, LDHA, HMGA1, HDAC2, FGFR2, HIVEP2, TNKS2, IRF5, UBA7, ERCC2, PTPN14, SNAI2, CD44, CYBB, ATF6, TDG, JARID2, DLL1, MAPK8, CASP8, NR1I2, BTK, NEDD4L, BRD7, DKK3, FOXP3, SH3BGRL, TET1, CD276, ELOVL1, PHF14, PDCD10, FZD5, FOXC1, HMGB1, RAB18

Column: mmc5.xlsx-TotalGO-Unnamed_616
Caption: Multimedia component 5
Genes (94): SMAD5, LATS2, FASLG, RAD51, FOXO3, REPIN1, FHIT, DMTF1, AKT2, LIMK1, TDG, RAC1, NFIB, GDNF, HMGA1, ACTB, PIK3R1, SYK, PTEN, CARHSP1, LAMP1, IKBKB, HELLS, GLI3, CCN2, ACSL1, RUNX3, BMAL1, PTK2B, RBL1, EZH2, TLR4, LEFTY2, RHOBTB1, CYP8B1, POMC, RAN, PAX3, FURIN, SIAH1, ENG, ECM1, FBXO31, PIAS3, RAD52, RFX6, PTHLH, ST7L, TRPS1, NR1H3, CREG1, SMAD4, KLF6, FOXP1, BBC3, HSPA8, BMP2, SMURF1, HIF1A, IFT88, ESR2, ZFP36, BCL6, LSP1, TNF, MAGEA2, TBC1D14, FZD5, ACVR1B, CLTC, HDAC2, STMN1, RHOA, TGFBR2, THRB, HMGA2, BACH1, HPSE, E2F1, MAFB, COL4A2, ITCH, FLOT1, IRF9, NLK, BASP1, ROBO1, MRE11, PAX6, BAP1, TOPORS, CASP3, PROX1, ICOSLG

Column: mmc5.xlsx-TotalGO-Unnamed_617
Caption: Multimedia component 5
Genes (93): ANXA2, VSNL1, XRCC5, TET2, TOPORS, SHANK2, BMI1, DVL1, SOCS2, DCUN1D2, BMAL1, TRAF7, IKBKB, RDX, MUC1, HOXB3, PIM3, RBAK, POU2F1, BTK, ELF4, PRKG1, ILF3, MSLN, IRF4, RELA, TGIF2, POR, SATB2, DTL, ESR1, CARD10, CSNK1A1, BMP7, SOX2, MAPK7, KDM5B, RHOA, PTP4A3, CPEB1, NR3C2, PPP1CC, RAD51, RAB23, UPF2, PRKCD, CIAPIN1, HSPA8, ST3GAL1, ARID1A, CCR6, PTHLH, LDHB, CD24, KDM3A, ABCB9, PAX3, MYLIP, CXCR2, SMAD5, CISH, SMURF1, ANG, HOMEZ, DUSP10, MAP3K5, MTPN, ILK, ARNT, ATG12, SFRP4, LDOC1, FUT8, CKAP5, NCOA3, COL4A1, DEDD, RAB1A, ZBTB11, AGO4, ZNFX1, NR1H4, SDCBP2, ZNF652, ATG5, IRF7, PRKD1, BACH1, MACC1, CCDC88A, THRB, S100PBP, NCAM1

Column: mmc5.xlsx-TotalGO-Unnamed_618
Caption: Multimedia component 5
Genes (91): CD24, NRF1, ZFPM2, SRCIN1, TCF21, RAB27A, LOXL2, NEDD4L, IL32, SHC1, SETD2, MAFB, CCL5, KLK6, ALK, CCNE2, FKBP1B, XRCC5, RASSF1, CASP8AP2, TGFB2, CDH5, FCGR2B, NLK, ELF5, BCL11A, KDM2A, TNIP2, PCK1, IRS2, CAMK2G, ARHGEF2, FGFR2, RARB, PDLIM5, PRKCD, PEA15, PIM3, BCL10, SNAI2, HNRNPA1, EIF4A2, SMAD5, ATF4, VGLL4, PBRM1, ILK, BCL6, PRDM1, INPP5D, GLI3, FBXO11, MTA1, CARD11, MYCBP, TET2, PBX3, ARIH2, TFAM, PRKAA1, TNFAIP3, FUT8, IL10, INPP4B, SMAD1, SATB2, MAGEA2, ACVR1B, PROP1, MPPED2, BMPR1A, PIK3CG, CHEK1, NTRK3, MDM4, CDC42, OXTR, ANP32A, BRPF3, DKK1, NR5A2, JMY, ADAMTS9, NAA10, TNK2, TAB3, FOXO4, GRB2, CARD10, MAP3K9, DAPK3

Column: mmc5.xlsx-TotalGO-Unnamed_619
Caption: Multimedia component 5
Genes (89): TET2, FOXP1, SDC1, FUT8, EMSY, ETS1, PRKACB, DDR1, KMT5A, SOX6, ACSL1, BMAL1, CACNB2, PCBP2, BCL2L11, TET3, BSG, KDM5B, PBRM1, NLK, TAB2, IL10, TACC3, DEK, PTCH1, CENPF, KDM2A, RPS7, NEDD4L, NTRK3, NCOR2, ATG4D, MYD88, TP53BP2, RBBP4, FANCA, SHC1, ZEB2, GDF5, IL17A, TLR4, IDH1, CDKN1C, ATG4B, ZNRF3, MT-CO2, CDKN1A, CREB5, ANGPTL2, IRF9, ING4, SPIN1, MUC1, CRKL, FGG, ETV1, NR0B1, DAPK3, FZD6, FAF1, ITCH, MED13, TMED7, CASP3, ATG4A, NCKAP1, WDR37, ANXA1, PTMS, MYBL1, HDGF, CDKN2A, PTP4A1, GPNMB, PICALM, SH2B1, CIT, EIF3A, SMARCD1, SPRY1, NR1H3, JMY, MYO1D, SP7, ATF6, EIF4E, UBE2C, PRMT5, RGS5

Column: mmc5.xlsx-TotalGO-Unnamed_620
Caption: Multimedia component 5
Genes (89): SMAD1, MARF1, PPP2R1B, MYADM, PURA, ESRRA, STIM1, PRKACB, ELF4, COPS8, ABL1, NR4A3, BRCA1, TNFSF13B, ULK1, SP7, EIF4E, PRKAR1A, ABL2, CCN2, MBNL3, MATR3, PTPN14, TP53INP1, TAX1BP1, YAP1, PCNA, EFNA3, EMSY, MALT1, PTGS2, CEMIP2, CHD9, POMC, CD276, NF1, FAF1, HDAC2, FLI1, PICALM, BDNF, PTK2B, HLA-G, G3BP2, PRKG1, MSC, PRDX6, BCAR1, MAP2K7, CREBZF, ERCC2, SLC34A2, ITGA6, SPP1, STAT1, IRF2, COPS5, RPS6KA4, ALOX5, CPEB2, NR5A2, TIA1, ESR1, DMD, RELA, ERN1, CD274, EPHA5, GRB2, NTRK3, CASP7, SLC11A2, SNAI2, CCL20, STOML2, SEL1L, TNFRSF12A, RBAK, MYD88, ANAPC1, PIM1, KMT5A, MORC3, DAPK3, NLK, PBX3, VSNL1, ANK2, HTR3E

Column: mmc5.xlsx-TotalGO-Unnamed_621
Caption: Multimedia component 5
Genes (89): KMT5A, ZFPM2, CDK1, AGTR1, GADD45A, MASTL, H2AX, TTF1, ATG4B, HSF2, CPEB3, EXOSC2, AKT2, SIAH1, DACT3, NFAT5, BCL6, CAV1, UHRF1, SOX6, RXRA, NFATC2IP, RBFOX2, DYRK2, PTPRF, IRF7, ERN1, PROP1, ETS1, OTUB1, CREB1, BCL2, LDHA, FLOT2, PIM1, BMPR1B, MYD88, SMAD3, ATF3, TFEB, DAXX, EPHA2, RAB27A, ZNRF3, HRAS, VLDLR, SLC6A6, KDM2B, SMAD1, YOD1, APOA5, MEF2A, ONECUT2, RAD23B, PIK3R1, NCOA1, MRPS27, DRD1, BASP1, VSNL1, SFPQ, TMEM64, IRF9, LLGL1, HDAC1, STAT1, SPDEF, RNF2, PROX1, JAK3, ZEB1, TAB2, CYP19A1, PDCD10, ADCY6, HSPA8, MAP3K7, ABCB1, MBNL3, JAK2, EZH2, LGR4, MEN1, DEK, DEDD, TRAF6, PBX1, PPARA, ILF2

Column: mmc5.xlsx-TotalGO-Unnamed_622
Caption: Multimedia component 5
Genes (91): HRAS, ZEB1, NR3C2, RBAK, PKIA, ATG7, PAX3, AKT2, ARID1A, HPSE, SPRY1, SCAI, WWC1, TICAM2, GDNF, GPNMB, MYC, MRPS27, CNR1, FKBP5, HNF4G, RXRA, CHEK1, PAX6, FSCN1, ADAM9, MYCBP, FBXO11, PIAS3, KLK10, INPP5F, ATG4D, TCF4, SMARCD1, KIF26B, CXCR2, PEA15, RELA, SOX6, TFRC, CYP2U1, DND1, BMPR1B, KDM2A, HIVEP2, PRP4K, IRF5, LGALS9, IL6, ADAR, KDM4A, PLAUR, NEFL, CDC27, CYLD, PRKAR1A, LIN28B, BMAL1, NR1H4, H2AX, MYLIP, HDAC1, HDAC6, TGFBR2, BDNF, RORC, PTGS2, TFAM, MYBL1, NFIA, BMPR2, SERPINH1, ERN1, NCOA1, ID1, DTL, GATA3, PTK2B, VEGFA, LIN28A, ERBB4, LDHA, OTUB1, GSK3B, SLITRK1, QKI, LCOR, PTTG1, IMPDH2, TXNIP, CASP8

Column: mmc5.xlsx-TotalGO-Unnamed_623
Caption: Multimedia component 5
Genes (90): BMPR1B, ROS1, PDCD10, PIK3R1, IRF7, MAP3K9, HDAC8, RELA, RAD52, MED13, PAX6, SERPINH1, RNF2, ACTB, SPP1, MAF, VLDLR, CARD10, HMGA2, FGF8, MYO10, HIPK1, SPRY2, HDAC2, KLF6, CPEB3, SEMA4D, UBA7, ADCY6, EMSY, EDN1, XRCC5, STK11, RAN, WWC1, HDGF, KLF4, CUL2, TRPS1, ILF3, VIM, GSTP1, BECN1, PTPN9, TRAPPC2, SNX6, FOXM1, MCM3, ETS2, LDHA, PHF14, IER2, CTNNB1, RXRA, FYRD1, SRR, TRIM32, PDE7A, IL6, YBX1, BCL6, WDR37, MTOR, PDGFA, TCF12, YAP1, CARHSP1, MDM4, CDKN1A, SLC2A4, ZNF254, MTPN, SIRT6, NFIA, HELLS, REST, KPNA4, ARHGAP5, HNF4G, JUN, SCO2, FASLG, SRC, CARD11, FOXO4, PCK1, DNAJB11, FOXP3, MAP3K5, INPP5F

Column: mmc5.xlsx-TotalGO-Unnamed_624
Caption: Multimedia component 5
Genes (89): CIAPIN1, DEK, POR, FOXO3, BECN1, FOXJ3, NR4A3, E2F2, SMURF1, NRF1, SND1, ICOSLG, RAB13, XIAP, ST3GAL1, HIF1A, HMGA2, CREBZF, RAX, SOD3, FGFR1, AKT1, BMP7, VGLL4, DND1, EYA1, RTN4, FLI1, TBC1D9, ESRRA, RAB5B, NF1, RNASEL, CTNNBIP1, NPNT, THRB, MTOR, ILF3, PPP2R2A, UBR5, MGST2, GDF5, MYC, LAMP1, BMAL1, PIK3CG, PAX6, RASSF2, TET1, EFNA3, NR1H4, CDKN1A, TICAM2, ARHGAP19, IFITM5, SYNCRIP, MAP2K7, REST, NR4A2, CHD4, FKBP5, BTK, HNRNPK, TNFSF11, PHF14, APAF1, CSNK1A1, FZD5, AR, APOA5, CDK1, ING5, DKK3, PTPN2, GPS1, EZH2, HDAC9, TNIP2, KDM5B, CDKN2A, TFAM, TACSTD2, TCF21, PPM1A, MTPN, CREB5, SRC, PROS1, NAV3

Column: mmc5.xlsx-TotalGO-Unnamed_625
Caption: Multimedia component 5
Genes (88): DNMT1, NOVA1, COPS5, GRB10, NLK, ESR1, GDNF, MYLK, ABCA1, DIO1, TGIF2, CARHSP1, TET1, FMOD, UGT2B17, TCEAL1, ZEB2, FLOT1, TRAF6, GRM4, E2F2, FOXO3, TF, MAPK9, BCL2L11, MAP2K7, PGR, ARID2, FLI1, PTK2B, BCL2, MTDH, MAP3K9, JUN, INSIG1, NR1H4, ACSL1, KLHL5, CD24, DAXX, ETV1, VEGFC, HNRNPA3, COXFA4, NR5A2, TGM2, ESRRA, UCP2, MSLN, PRKCD, FURIN, PTPN2, RABEP1, FSCN1, BNIP3, TCL1A, LRIF1, BRCA1, EPHA2, ZFP36, LDHA, MMP1, IL10, SH2B1, GRB2, RUNX2, CCNE2, NEDD9, GNAI1, GPC3, ATF6, HIVEP2, ITGA11, MFAP4, PIK3CD, HIF1A, ZNF248, DAPK1, PRKD1, SMURF1, ILK, PLXNB1, DNM1L, HSF2, PCGF2, IGF2, VGLL4, CASR

Column: mmc5.xlsx-TotalGO-Unnamed_626
Caption: Multimedia component 5
Genes (88): AGTR1, ADAR, ZEB2, HIF3A, CHD9, GRB2, ONECUT2, SNCA, MSC, CYLD, PTHLH, TTK, CSF1, EGLN1, KMT5A, UCP2, JAK1, MCC, ADAM12, DAPK1, SRCIN1, ING4, DAPK3, ARID1A, DKK1, SMAD1, BRD7, VIM, FASLG, ZNF652, ZNRD2, ESR1, MYBL1, CRTC1, RAN, DYRK1A, ZNF217, NUMB, NCOA1, FOXO1, PSMD9, RET, ARFIP1, RBL1, BCL2, AQP4, SET, CASP8, TACSTD2, TCF4, TLE4, MTA1, PICALM, CAMK2D, WASF3, CALCR, CCN2, GLI3, TAB2, NF1, ZNF83, BTK, H2AX, LATS2, MTSS1, ETV1, ROBO1, ARNT, MAP3K12, RPL11, TCL1A, LASP1, ZNF611, FGFR2, THRB, PDLIM5, RBFOX2, ATG12, TGFBR1, ETS1, INPP5D, NRP2, ARHGEF2, IRF7, PBRM1, SNAI2, SFPQ, MAPK8

Column: mmc5.xlsx-TotalGO-Unnamed_627
Caption: Multimedia component 5
Genes (89): RAD52, EIF4E, XPA, DRD1, SLC2A4, RUNX2, SERPINH1, HDAC2, ANXA1, DMD, ICOSLG, ZNFX1, FBN1, FBN2, ADAM9, MYCBP, HOXA1, RERE, SUFU, MAP2K3, TRAPPC2, S100A8, RAD51, NFAT5, UBE2I, NDRG2, KDM3A, SOD2, MECP2, BSG, TCF4, TRPS1, LLGL1, RAN, IL6R, MAP3K9, IRF5, BMPR2, SMC1A, TPM1, PBX1, ACSL4, HNF4A, ILK, DMTF1, HMGA2, PDCD10, SFRP4, EPHA5, SLC11A2, P4HB, PTGS2, CDKN1A, FBXO11, PTHLH, IRF2, NCOA1, POU2F1, KSR1, STK4, CXCR4, WWC1, CHD9, ETS1, ELOVL1, BRCA2, FCGR2B, MCC, ALK, TGIF2, GSTP1, DEDD, PCDH9, ESR1, ELAVL1, TOPORS, UBE2A, FAM91A1, CROT, CPEB2, PRKG1, ARHGEF2, DLL1, MT-CO2, IRF9, FOXP1, G3BP2, TRIM32, CARD11

Column: mmc5.xlsx-TotalGO-Unnamed_628
Caption: Multimedia component 5
Genes (87): LEFTY2, FGF8, NFAT5, ING4, HDAC9, APAF1, ELAVL1, DYRK1A, ROS1, IMPDH1, RECK, NR1H3, ACTB, BECN1, APOA5, FLOT2, ARNT, IL10, MAP3K1, TGIF1, MAGEA2, PBX1, HSPA8, SPDEF, CCDC88A, BGLAP, FGFR3, TNFSF11, AQP4, TICAM2, MTAP, PLAG1, DEK, NFKBIB, DHFR, TCF21, CXCR4, MED13, TDG, RNF2, FUT8, DRD1, AKT1, CTNNBIP1, CDKN1A, CDC14A, KLF4, JMY, HIF1A, FUT4, ESRRA, DICER1, HRAS, RXRA, GCSAM, TSPYL2, SMAD5, MTPN, LOXL2, FGFR1, S100A9, SOX2, RPS6KA4, TNIP2, SREBF1, CD24, MAP3K12, KCMF1, OTUB1, EPHA2, GPC3, PPARA, IRAK1, TNKS2, SMAD1, NR1I2, PRKCD, CCND3, CXCL12, SOCS2, ITGA6, ZNF217, FOXN3, TFRC, TXNIP, RBAK, UBR5

Column: mmc5.xlsx-TotalGO-Unnamed_629
Caption: Multimedia component 5
Genes (87): S100A8, KSR1, DNM1L, FZD6, SH2B1, ITGB3, MRPS27, PBRM1, CD44, SH3PXD2A, RABEP1, RYR3, LDLR, SLC2A1, PPARA, SNAI3, ING5, HRAS, RNASEL, NCOA1, TXNIP, FUT4, VAV3, CDK19, EFNA3, FAF1, KDM2A, DUSP10, AGPAT2, CISH, LIMK1, GPC3, PIAS3, HOMEZ, MAP3K12, FOXO3, SSX2IP, POR, FZD3, NTRK3, CUL2, ERBIN, PTPN1, SMAD5, IFNB1, DEK, MAP2K7, SMARCD1, ATF6, TRIM71, CCNE2, CASP8, CPEB1, ITGA6, HMGB1, SETD2, LIN28A, IER2, E2F2, ACTR2, TNFAIP3, BCL11A, CIAPIN1, GRB10, TTF1, PIK3CD, RBFOX2, BMP7, GNAI2, ROCK1, STK40, PTK2B, SNAI2, TNFSF13, CARM1, DMD, OXTR, MECP2, AR, CREB1, TRIM32, BCL2L11, POLE3, ETS2, SRCIN1, DAPK3, PADI2

Column: mmc5.xlsx-TotalGO-Unnamed_630
Caption: Multimedia component 5
Genes (90): HSF2, SPP1, AIFM3, GLI3, CAPRIN1, HDAC6, E2F1, HSPG2, NR4A3, ILF2, COL5A1, PKP4, MATR3, CCL20, CREB1, TRAF3, TFEB, MCC, MSC, CEMIP, TET2, PLCXD3, CDKN1C, DDR1, RAB23, ANG, HIVEP2, MMP1, FOXG1, RUNX3, TGM2, ENG, CASP8AP2, CDC40, FLOT2, MYO1D, DNM1L, TCF4, SLC11A2, HDAC9, HMGA1, ROBO1, APOA5, OTUB1, EMSY, CHEK1, RAN, PTK2B, FOXO4, FGFR2, TRIM32, TGFB2, TOPORS, IL25, CTNND1, S100A9, SH3GL2, RND3, IER2, ALPK2, TP73, HNRNPD, IRF9, PPARA, HSD17B1, MAP3K9, LOXL2, TNKS2, PLXNB1, L1CAM, LDLR, NPEPL1, ABL2, SMARCA4, RAB27A, BRPF3, NRF1, MYBL1, CCN2, CASR, IRF7, MRE11, HMGA2, IL6, LIN28A, FBXO8, ELAVL1, MUC1, TET3, HOXA9

Column: mmc5.xlsx-TotalGO-Unnamed_631
Caption: Multimedia component 5
Genes (87): CDK1, AGO1, BRD7, CENPF, ACTR2, SYK, SAPCD2, NPNT, PTMS, TAX1BP1, NPAS3, WWC1, LDHA, ZBTB11, CSNK1A1, DET1, STAT1, RBBP8, ZEB2, COL5A1, DAPK3, ANP32A, MYCBP, LLGL1, CREBZF, MYADM, GDNF, SKI, PSAP, IRF7, KPNA4, ULK1, RBAK, PTEN, DNMT3B, TGFBR2, RHOA, ARHGAP12, CDK3, ELN, FOXO3, GDF5, EGLN1, TNFSF11, ATR, BRMS1, RPS7, PPARA, PRAP1, HIF1A, QKI, DRD1, AKT1, TWF1, CREB5, ARNT, ABCA1, TRIM24, CPEB3, BACH1, DEDD, MTTP, IRF2, MTSS1, NR2E1, HDAC2, FKBP5, HDAC9, ITGA6, SMARCD1, FASLG, FOXO4, NR1H4, ADAR, ABCC1, BNIP3L, ATF4, ILF2, DAB2, CHEK1, YWHAZ, BTRC, RYR3, PROX1, PDE7A, FUT8, PDGFC

Column: mmc5.xlsx-TotalGO-Unnamed_632
Caption: Multimedia component 5
Genes (88): POU2F1, PIK3R1, HUWE1, TMEM184B, GNA13, ACTG1, MED13, JAK3, HSPA8, SMARCD1, AKT2, PDGFC, RUNX3, GDNF, PTEN, NPNT, PEA15, PMEPA1, SP7, DHFR, PHLPP2, SPP1, PTPN14, ZFP36, TLR7, VIM, ADAMTS9, AMOT, ACSL1, IMPDH2, GSK3B, DTL, PROS1, ZEB1, PTHLH, BMPR2, APAF1, FCGR2B, EIF4A2, CUL2, ITGB3, RAC1, ESR2, ALOX5, TP73, SFRP4, COL4A1, MAP3K1, MFAP4, COPS5, PODXL, DLL1, ECM1, SEMA4D, FGFR2, QKI, IL6R, RAB1A, ZNF83, KDM3A, DPYD, SOX6, YAP1, IL6, ATG5, NTRK3, NDRG2, MAP3K5, WWC1, AGO4, SMC1A, DYRK1A, TGFBR2, LRRFIP1, MACC1, PRKCD, DAPK1, ITGB1, NAV3, COL5A2, FLI1, CARD11, FGG, TRAK1, NEFL, PRKDC, ANAPC1, RAX

Column: mmc5.xlsx-TotalGO-Unnamed_633
Caption: Multimedia component 5
Genes (89): PKIA, PHF14, JAK3, IL10, FBN2, KDM3A, NKX3-1, RAD23B, MAOA, VIM, PLS1, ELOVL1, SOD2, SLC11A2, CPEB2, INPP5F, UPF2, MAP3K12, LEFTY2, TP53INP1, SMAD1, SPHK1, FMR1, MAPK8, ARID2, SNX6, SMAD5, STK11, H2AX, WWP1, SRGAP2, SERPINH1, PRDM1, SPP1, MAFB, IFT88, FGFR2, IRS2, NCOA3, HECTD2, MATR3, PROX1, XRCC5, ZNF83, PRKCH, SFRP4, NFYC, PRKCZ, UHRF1, HDGF, MAP2K7, TACC1, AGTR1, ROS1, YES1, TACC3, KDM2A, HOXB3, HDAC2, RBBP8, CDK1, JMY, CHEK1, SETD2, SKI, TRAF3, GPC3, MDM4, BECN1, SLC26A3, AKT1, CAV1, AMOT, MAP3K5, KLF4, IGF2, TGFBR1, CCL20, PIK3CG, ATG5, BACH1, TCF21, DAXX, TF, FURIN, ATG16L1, CTNND1, POMC, DEK

Column: mmc5.xlsx-TotalGO-Unnamed_634
Caption: Multimedia component 5
Genes (87): PLAUR, NR1H3, IL10, WASF3, BCL2, TET2, AR, AURKB, NR3C2, ELOVL1, MTOR, BECN1, FGF8, E2F2, PSAP, SPIN1, PKN2, RAB27A, SOX2, IGF2, EMSY, HLA-G, PTK2B, DAPK1, BMP2, FHIT, TNFRSF12A, APOA5, TRPS1, RBBP8, GRB2, MACC1, FOXC1, RPL11, ATF3, OSTF1, NR1H4, TET3, BRD7, TRAF3, IKBKB, RDX, LGALS9, ROCK1, AKT2, HNF4G, DICER1, STAT1, KDM5B, PRDM1, EIF3A, CHD9, EFNA3, TFEB, FOXE1, SHC1, ATF6, MYC, BTK, SIVA1, BMPR1A, TGFB2, PBX3, XRCC2, CIAPIN1, ERBIN, CYLD, RAB13, MDM4, SFRP4, FOXO3, YES1, PRKCZ, SEL1L, RAN, MTNAP1, PIK3R1, ZNF28, ADAM9, ZNF611, NPNT, DNM1L, ARIH2, ANXA2, OTUD7B, PPP2R2A, CDK1

Column: mmc5.xlsx-TotalGO-Unnamed_635
Caption: Multimedia component 5
Genes (87): BRD7, DAPK1, SP1, WDR37, PCBP2, PHLPP2, PTPN14, PRKCD, MCM3, NR1H4, E2F2, CPEB1, NSD3, PRKAA1, TRAF6, CREB1, RBBP4, RNF43, LIN28B, YOD1, TSPYL2, CCL7, ETS1, PGR, DAPK3, SOX6, TXNIP, TCF4, HSPG2, E2F5, UBE2C, IRF7, CCN2, MAPK8, DVL1, OXTR, ZEB1, LDHA, MAP3K9, BMPR2, CASP7, CD24, NEDD4L, UBR5, CXCL2, CXCL12, EIF3A, IDH1, FZD5, ZFPM2, TGFBR2, KDM3A, FGFR1, ZNF611, DKK3, RXRA, XRCC5, ING5, HSF2, KDM5B, RUNX3, CHD9, MEF2C, TNFSF13B, ANP32A, CXCR4, CD40, MMP9, TIA1, NR5A2, SMARCD1, HMGA2, BNIP3, NR1H3, CREBZF, PRKACB, RBFOX2, TSEN15, LGALS9, IL10, MEN1, XRCC2, IRF4, CYLD, FAM91A1, APAF1, COXFA4

Column: mmc5.xlsx-TotalGO-Unnamed_636
Caption: Multimedia component 5
Genes (86): NR5A2, ABL2, CYBB, PTPN11, SP7, KDM3A, CASP8AP2, MAPK8, TNFSF11, PAK2, CPEB1, CDKN1C, MYCBP, KLF4, TSEN15, MBNL3, GIT1, SRCIN1, DNMT1, SMURF1, DEDD, NFAT5, ADAR, S100A8, SPP1, DMTF1, MAP3K7, HMGA2, MYD88, CCNE2, MMP9, MARF1, IKBKE, DTL, PRP4K, CDKN2A, TRPS1, DICER1, MAP3K5, CARHSP1, BACH1, CTNNB1, YES1, TGM2, NR1H4, NF1, MASTL, PRKAR1A, SOCS1, WWC1, STOML2, AKT1, JAK3, MAPK9, MAGI2, TNFRSF11A, FKBP1B, CHEK1, RORC, RBFOX2, PIM1, ATG4C, NR1I2, INPP5F, SETD2, ABL1, BMP7, FLI1, SOX5, BDNF, CAMK2D, TAB2, FGFR1, HIF1A, NR0B1, OSBPL6, MAP3K12, COL5A2, MYO1D, RELA, NCOR2, DYRK1A, CASR, PADI2, ITGA6, LASP1

Column: mmc5.xlsx-TotalGO-Unnamed_637
Caption: Multimedia component 5
Genes (90): DNAJB11, ID1, ACSL4, NR4A2, SETD2, HIF1A, TGM2, AR, VAMP2, OTUD7B, PEA15, TGFBR1, RCAN1, CIT, GLI3, PDCD10, PIK3R1, ATG2B, FZD3, EPHA2, TNF, PIK3CG, IER2, BCL6, ROBO1, MDM4, PRAP1, BRAP, PTGS2, EXOSC2, DNM1L, MAP3K9, POMC, PSAP, PTPRF, PCNA, KSR1, CASP8AP2, S100A9, TCF12, CDKN1C, H2AX, PRKCD, HDAC2, BAMBI, TRPS1, PTMS, RAB1A, MAF, HDAC1, CDC42, SIRT6, TET3, THRB, IL6R, TOMM20, ARHGEF2, CYLD, ULK1, SYCP1, PAK4, BMP7, HIPK1, MTSS1, DYRK1A, BRCA1, ILK, ITGB3, MED13, NR4A3, TAP1, ABL1, MTOR, SIRT7, TAB2, MECP2, LIMK1, CALCR, SIAH1, SMAD5, MAPK9, FBN1, PHLPP2, MACC1, BMP2, SRSF11, UGT2B15, CDK1, ZEB2, APOA5

Column: mmc5.xlsx-TotalGO-Unnamed_638
Caption: Multimedia component 5
Genes (90): CADM1, PTGS2, XRCC2, NOVA1, MAP3K9, LGR4, DVL1, ZFPM2, RTN4, RAB1A, SDC1, MYO10, PTK2, PRPS1, NABP1, SCAI, PIK3C2B, NFATC2IP, PAK4, TET2, MECP2, MYLIP, SEMA4D, TICAM2, DMD, CASP8, ANG, SMC1A, CXCL12, CHD9, PBX2, TRAPPC2, PLAG1, ILK, AIFM3, FGFR3, ETS2, SOCS4, GADD45A, HDGF, CRKL, CDC7, SYNCRIP, ZFP36, SPP1, PTMS, RNF43, G3BP2, UBR5, CCN1, KSR1, CCNG1, RNASEL, BMAL1, CREB1, HMGA2, MAP2K7, ACTG1, ROS1, PCGF2, FOXP3, PPM1A, NR2E1, MACC1, TET3, NAIP, EGLN1, ZNF248, ONECUT2, YAP1, HSPA1B, IKBKB, GRB2, SLC33A1, KDM4A, PBRM1, NEDD4L, FZD5, ING4, SMARCA4, PTPRF, PER1, AKT1, YWHAZ, DND1, DICER1, PRAP1, ZEB2, NRAS, TOMM20

Column: mmc5.xlsx-TotalGO-Unnamed_639
Caption: Multimedia component 5
Genes (89): FGFR1, FASLG, ATF4, TAB3, BTK, ZEB2, COPS8, AKT1, GSK3B, BCL2, HSPA8, S100A8, PRKAR1A, DUSP10, ITGA6, EGLN1, EFNA3, PIAS3, CREB1, TAF9B, PAX6, RELA, UHRF1, CHEK1, CSNK1A1, FOXE1, GLI3, CDC7, LRIF1, MYLK, MAP3K1, ABCC1, SEMA4D, SMURF1, BMP7, RAD52, IFT88, QKI, CDK1, HOXB3, CARD10, CCL5, ING1, TFRC, ING4, TSPAN14, KDM5B, MTDH, HIF1A, HIPK1, HDAC2, NEO1, TBK1, RXRA, GREM1, MCL1, YBX1, IKBKE, RNF2, SRGAP2, SNAI2, DNMT1, NCOR2, GATA3, LCOR, LGALS9, ITGA11, DAPK3, MORC3, VIM, TRAF3, HDAC8, ATG2B, ZNF611, ZNF254, HNRNPK, PTHLH, SLC2A1, PSAP, ALDH5A1, UBR5, YAP1, INSIG1, CARM1, ITGB1, PTPRD, SATB1, SMARCA4, NFAT5

Column: mmc5.xlsx-TotalGO-Unnamed_640
Caption: Multimedia component 5
Genes (91): SNCA, EDN1, UHRF1, POMC, IFT38, KLF6, FGFR1, YWHAZ, SNX6, MAPK9, CHD9, FHIT, DOCK4, SOCS4, CSF1, ECM1, TGFB2, BRCA1, NR0B1, ITGB3, NR5A2, BCL6, CDKN1A, HSF2, SRC, SYNCRIP, RNASEL, DLL1, MYB, FGG, STAT5A, STX16, MEF2A, PTHLH, ETS2, POU2F1, SMARCD1, S100A9, SNAI2, ARNT, CREB1, TCF12, HOXB3, NCOR2, TTK, XPA, SOCS3, FOXP1, TSPAN14, NTF3, MYC, ZNF652, SP7, PTPRF, NRP2, ACSL1, CLU, APAF1, HDAC2, BCL2L11, HMGA2, GLI3, CD274, SMAD5, DEK, CRTC1, TCEAL1, SRGAP2, CHD4, FOXJ3, CYP11B2, STK11, PDCD10, SOX2, MAP3K1, HSD17B1, MAPK8, CALCR, JMY, IKBKB, SECISBP2, ROCK1, HMGA1, VEGFA, SYK, CHEK1, FLOT1, CKAP5, PPM1K, TCF4, RASSF5

Column: mmc5.xlsx-TotalGO-Unnamed_641
Caption: Multimedia component 5
Genes (87): PLS1, MYC, ATG7, IKBKB, NFIA, SDC4, TAB2, PAK4, BECN1, HIF1A, MRE11, TRPS1, BMAL1, SLC33A1, SUFU, CD151, TNFSF11, TXNIP, IRF2, FBN2, FUT4, LDLR, ATG5, TCF21, MAPK9, MAGEA2, TRAF6, RASSF2, FHIT, JAK2, MCM3, TFAM, RBBP8, SMAD5, IL34, PDGFB, NFAT5, TET2, IRF9, ESRRA, SET, CPEB1, TRADD, HSPA8, RUNX3, SSX2IP, LRIF1, YES1, TFRC, IRS2, NR2E1, ITGB1, OXTR, PPP2R2A, IKBKE, RHOA, ARFIP1, HIVEP2, YAP1, TSPYL2, SECISBP2, IDH1, RERE, CENPF, MAP2K3, DNM1L, TLE4, ARHGEF2, AGTR1, P4HB, TET1, SPP1, MYLK, ADAR, PCNA, CPEB2, CHEK1, NPNT, ZNFX1, LGALS9, SGPP2, ZFPM2, ANP32A, RAB27A, COL4A2, NTF3, BBC3

Column: mmc5.xlsx-TotalGO-Unnamed_642
Caption: Multimedia component 5
Genes (85): IGF2, IL6R, TGIF1, TOPORS, ANAPC16, IER2, IMPDH1, ATF6, CTHRC1, ETS2, FOXO1, CYP2C8, FASLG, LNX2, NR4A3, SEL1L, ANP32A, IKBKE, BMP7, BACH1, NOVA1, TYMS, MCM3, APOA5, CCL5, JMY, TCF12, TDG, PTPN14, NUMB, ACVR1B, SATB2, IL34, COL4A1, SOX6, PRDM1, CCDC88A, PTGS2, TFEB, CDKN2A, PGR, TCL1A, LSP1, SMAD1, RBAK, PTK2B, VEGFC, MYO1D, LGR4, ECM1, ESR1, DAPK3, RELA, PDGFA, H2AX, ADAM9, JARID2, STK4, IL32, MT-CO2, TTK, MECP2, TRAF3, GRB10, ROCK1, JAK3, TXNIP, NLK, SFPQ, ANXA1, MAPK8, CD44, DRD1, SDC4, MASTL, E2F2, COX18, NRP2, SMARCA4, IRAK1, HERC4, TCF7, RBL1, MYLK, PADI2

Column: mmc5.xlsx-TotalGO-Unnamed_643
Caption: Multimedia component 5
Genes (88): PIM3, NCAM1, COL4A2, TRAF6, PCGF2, HMGB1, TRIM24, CTNND1, OTUD7B, ZBTB11, TFAP2A, PRKCD, SP7, WNK1, GLI3, RUNX3, BRCA1, IRS2, ERBIN, INPP5D, CCNG2, ATG5, PROX1, PLAU, TGFBR2, MXI1, TREM2, BCL11A, NPNT, CD44, ID1, TNF, SDCBP2, KMT5A, TGM2, BTRC, RGS5, CEP83, NDRG2, PPM1K, GATA3, SUFU, ADRB1, CLTC, CARD11, MEN1, FAF1, CXCL12, TGIF2, CCN2, EIF4E, SMARCA4, PTHLH, IRF5, BCL2L11, TNFRSF11A, LASP1, HSPA1B, BMF, LDHA, CDK1, DHFR, CDC7, MACC1, CDC27, IGF2, RXRA, POU2F1, ROS1, NR4A3, MARF1, RNASEL, NR1H3, MYLK, IER2, ACTG1, CDKN2A, SHC1, CTNNBIP1, SNAI3, CYP19A1, RUNX2, NRP2, DMD, ULK1, BCL6, DAPK3, NCOA1

Column: mmc5.xlsx-TotalGO-Unnamed_644
Caption: Multimedia component 5
Genes (87): NRP2, CPEB1, PIK3CD, CPEB3, IL25, NR1H4, SMAD5, RAB27A, NFATC2IP, ELOVL1, TOPORS, JMY, BRMS1, BRCA1, PCGF2, SYK, HTR1B, ZNRF3, DKK3, HIVEP2, ERBIN, FMOD, YES1, TRAF6, JAK3, FOXP3, EDN1, BCL2, PRDM1, SMAD4, MAP3K5, DEK, TOMM20, BMAL1, DTL, ZNF28, DR1, DICER1, PRP4K, STK40, FOXG1, UHRF1, WWC1, TIA1, ILF2, IKBKE, NEDD4L, CPEB2, SPIN1, ELAVL1, CCN1, AKT1, CYLD, CNR1, SLC11A2, E2F1, COL4A2, FUT8, TCF21, PEA15, TNK2, MAPK8, BMP7, RBBP8, UBE2A, BACH1, TOB2, POSTN, FGFR1, HUWE1, PDLIM5, TLR4, PAK4, TNF, PICALM, POLD1, CDKN1A, ONECUT2, S100A8, HSD17B1, EIF4A2, STK4, HOXD8, FBN1, ACTB, POR, ILK

Column: mmc5.xlsx-TotalGO-Unnamed_645
Caption: Multimedia component 5
Genes (86): HMGA2, CDC42, PMEPA1, S100A9, SYCP1, ZFP36, ABCB1, PLAG1, HOMEZ, IER2, WT1, RUNX3, MRPL18, NET1, OTUB1, PPP1CC, TRPS1, TAX1BP1, CHUK, MAOA, UBE2N, ESRRA, CCN5, YOD1, MGST2, NFYC, GSK3B, GPNMB, RXRA, RASSF2, PRKG1, ID1, HIF1A, HRAS, PSAP, BRCA2, EGLN1, RASAL2, ITGB3, PTK2B, ATF6, APOA5, WWP1, GLI3, NCOR2, TOPORS, MAP3K9, RHOA, CASR, BTK, SGPL1, PIM3, ONECUT2, RPS7, PPARA, CXCL2, MAPK9, HNRNPK, TCF4, ANAPC16, MYD88, FAF1, NLK, CCN1, SIRT6, MYC, CDC7, IL13RA1, DRD1, PLCXD3, EPHA5, THRB, DNMT3B, TXNIP, ING1, PIK3CG, CD44, IRAK1, ING4, EFNA3, EIF3A, NTRK3, QKI, TET2, IGF2, MDM4

Column: mmc5.xlsx-TotalGO-Unnamed_646
Caption: Multimedia component 5
Genes (89): TRAK1, MAP3K7, PDGFC, ANAPC1, CYLD, SNAI2, HSF2, SOCS2, FOXP1, KMT5A, VIM, KLF6, XRCC2, RTN4, FGFR1, ESRRA, RXRA, SMARCD1, HNRNPA1, SOX6, NEDD9, VLDLR, DDR1, RAB11FIP1, HIPK1, CCN1, NTRK3, RHOA, NR2E1, HSD17B1, FURIN, RAB18, ERN1, NCAM1, OSTF1, MECP2, IL6, SPDEF, RAB27A, ZNF83, GLI3, ACTR2, FGFRL1, SRGAP1, MAGEA3, NCOA1, BTRC, SLC16A1, PROS1, TRIM32, CASP8AP2, FMR1, KDM5B, YWHAZ, STAT1, GNA13, MDM4, ENG, FASLG, JPH2, IFNB1, GRM4, HIF1A, POMC, DLL1, BACH1, AKT1, ILK, FOXP3, MACC1, SUZ12, SNX6, PIK3R1, LDHA, RORC, ANXA2, BRPF3, ZNF28, IRF7, UBQLN1, SECISBP2, IKBKE, CARM1, LDLR, CCN2, FUT8, DAPK3, STK11, AGPAT2

Column: mmc5.xlsx-TotalGO-Unnamed_647
Caption: Multimedia component 5
Genes (88): MTTP, CYP11B2, BMPR1B, FOXO1, MARF1, AGO4, ECM1, MAF, DEK, DR1, SPIN1, TNFSF11, CCND3, ITCH, FOXO3, GPM6B, SHC1, RDX, SNAI2, NCKAP1, BTK, IL6R, POLE3, CCL5, ACSL1, KLF6, MAPK9, ELAVL1, PCBP2, CNR1, MEF2C, MYCBP, PSMD9, MORC3, FLOT1, SPP1, ELOVL1, E2F5, SH3GL2, SMAD5, LEFTY2, SOX6, MAGEA2, SELE, RAN, ANO1, CREB5, CDKN1A, TP53BP2, TTK, PRKCH, RHOA, DEDD, FSCN1, MACC1, YWHAZ, ZEB2, COL5A1, KDM5B, TAB2, MYBL1, SPRY1, TP73, GNA13, PRKAA1, MTDH, PAK4, SOD2, GPC3, CAV1, NCOA1, BECN1, PPP1R10, YAP1, TFAM, SP7, IFNGR1, CREG1, PPP2R2A, TRAPPC2, NTRK3, IMPA1, TNFRSF11A, PTHLH, UHRF1, ITGB1, ZEB1, SMARCA4

Column: mmc5.xlsx-TotalGO-Unnamed_648
Caption: Multimedia component 5
Genes (85): CDC7, PLAUR, OTUB1, MATR3, BRMS1, SHC1, PEA15, JMY, MASTL, INPP5F, MECP2, CD151, CARD11, CYC1, NR1H4, LIN28A, DUSP10, PAK4, MRE11, MYD88, RAB11FIP2, NR4A3, MAFB, PPM1A, PPARA, GNAI3, NCOR2, STAT1, CDK1, HIPK1, ACTG1, ARHGAP5, CHUK, NEDD4L, MED13, BMI1, COPS5, SOX5, TM6SF1, PRDX6, HDAC2, E2F2, PAX6, CISH, SKI, DAPK3, PGR, HNF4G, SMAD1, SMN1, ATG5, UHRF1, ACVR1B, RAB12, SMAD5, MAGI2, TLE4, GNA13, BNIP3, ZFP36, STK40, SNCA, DNMT1, FOXP1, PTPN11, TFAM, PKIA, ITCH, DAPK1, SIVA1, BRCA2, CHD9, NR1H3, CEMIP, NR5A2, POU2F1, EPHA5, WWC1, ESRRA, PTEN, PKN2, GRB10, ELAVL1, RNF2, ZFPM2

Column: mmc5.xlsx-TotalGO-Unnamed_649
Caption: Multimedia component 5
Genes (88): CPEB1, SOCS4, TAB2, TGFB2, VEZT, ATG4B, SATB1, NCOA1, CPEB3, SHANK2, UGT2B15, PRDM1, CAPN6, ZFP36, LATS2, SRGAP2, DAPK3, KLK6, NFAT5, SMAD1, BMI1, PRKCD, THRB, ZEB1, EGLN1, MYC, RET, DNM1L, RERE, CCNF, MTOR, S100A8, NFYC, SUFU, EPHA5, ITGA11, APOA5, MAP2K7, IL6, KDM3A, SHC1, AMOT, HIVEP2, MYD88, ZBTB11, DYRK2, PTK2B, SYNCRIP, IKBKB, FAF1, MUC1, HNF4G, CTNND1, BCL10, FMR1, NKX3-1, ERBIN, STIM1, ATF6, ICOSLG, ID1, HDGF, FGFR1, ZFPM2, PTPRF, ACVR1B, ILF3, SOCS2, PDE4B, FOXO4, CPEB2, WWP1, MTAP, MAP3K9, STAT1, RAB27A, BRMS1, TAP1, ENG, PPARA, ANGPTL2, NCOR2, RAD23B, CYC1, ERN1, SP1, HADHB, PRKCZ

Column: mmc5.xlsx-TotalGO-Unnamed_650
Caption: Multimedia component 5
Genes (85): FOXC1, NTF3, HTR1B, SOCS1, MECP2, WWC1, TNFAIP3, CCN2, PKN2, CXCL2, ELAVL1, POMC, ERBIN, AKT1, PTGS2, ILK, BMPR1B, TSPAN14, LDHA, NCOA3, LGALS9, ERN1, SMURF1, AGO1, STMN1, TXNIP, MET, CRKL, CCDC88A, FAS, ANXA1, CENPF, PHF14, RELA, S100A9, CCL7, EIF4A2, KIF26B, EIF3A, CAPN6, ABCC1, TRIM71, CCL5, DKK3, SOX6, PTK2, SLC39A8, NR3C2, TAX1BP1, PRKACB, CPEB2, BCL2, SLIT3, NR1H3, RASAL2, ZNRF3, VGLL4, HMGA1, TET3, DLL1, CEP83, MCM3, TFRC, HSPA8, DAXX, CASP8AP2, EFNA3, COL10A1, MAGEA2, ITCH, TWF1, PBX3, YES1, LASP1, IFNB1, ERBB4, PTK2B, COXFA4, OTUB1, NEFL, LRIF1, ZEB1, INPP5F, FOXP3, PIK3R1

Column: mmc5.xlsx-TotalGO-Unnamed_651
Caption: Multimedia component 5
Genes (81): HNRNPK, ATG4A, ETS2, ZNF652, HSF2, FOXO3, PTMS, WDR37, NUMB, PPARA, NFIB, RBFOX2, ABL2, CDK19, IL34, SREBF1, MTOR, MBNL3, SMARCA4, AGO4, PTPN9, CAMK2D, ZFPM2, ING4, WWP1, CARHSP1, BMPR1B, CYP19A1, ABCB1, INPP5F, DNAJA4, PCGF2, RPL11, CYBB, CXCR4, LEFTY2, BRAP, CEMIP2, ROCK1, TTK, BCL2, BCL11A, SH3GL2, TCF4, ETV1, KDM2B, WWC1, ZEB2, SULT1A1, IKBKB, MAP3K7, BCL10, HNF4G, TACC3, KDM2A, COPS8, TXNIP, IER2, BCL6, CPEB1, ZFP42, RNF2, FBN1, DEDD, PTPN14, GNA13, IFNGR1, RAN, CSF1, CUL2, ALK, NEO1, EYA1, VAV3, MET, PIM1, DHFR, SIRT7, MCM3, RFX6, RABEP1

Column: mmc5.xlsx-TotalGO-Unnamed_652
Caption: Multimedia component 5
Genes (84): SOD2, VEGFA, CHD9, ZFP42, ITGA6, PDLIM7, BBC3, GATM, BMAL1, VIM, E2F5, CDC42, APOA5, RNASEL, IL6, HSD17B1, THRB, STAT5A, BRAP, DUSP10, ESR1, YAP1, POU2F1, BMPR2, GNAI1, L1CAM, NDRG2, DIRAS3, NR1H4, MYLK, FOXG1, SLC11A2, GREM1, SPRY1, HIPK1, HDAC1, WWP1, MAPK8, MAFB, SATB2, MTOR, ADAR, ZNF513, MEF2A, PROX1, SPRY2, ACSL4, CD40, CPEB3, UBQLN1, KDM2B, NF1, RELA, PLAG1, ANAPC16, BNIP3L, GSTP1, PEA15, PTP4A3, BMP2, SMURF1, CD44, TCF4, CROT, DAPK1, DKK3, RYR3, FURIN, CADM1, TNFAIP3, SUFU, PTP4A1, BRMS1, CARD11, TNFRSF11A, TNFRSF12A, PIK3R1, HSPA8, EMSY, WEE1, MT-CO2, P4HB, NR2E1, IRF4

Column: mmc5.xlsx-TotalGO-Unnamed_653
Caption: Multimedia component 5
Genes (84): THRB, PBX1, RARB, MGST2, FLOT2, CARD10, IER2, BRAP, CDC14A, NR4A3, AKT1, PIK3R1, KLF4, EIF4G1, GADD45A, TNFSF11, ZNF513, ABL1, YAP1, RPS7, HIVEP2, NR1H4, ATF6, FGFR3, IRAK1, YOD1, ESR1, DIO1, SYNCRIP, RAB1A, JAK1, CD44, HDGF, PHF14, TIA1, TGIF1, BTRC, UBR5, MDM4, NEFL, DACT3, PPP1R10, NLK, CTNNBIP1, RABEP1, STIM1, BTK, SLITRK1, BACE1, KDM3A, TGFB2, MAP3K9, SRC, TRADD, NFAT5, BBC3, FZD5, EPHA2, FGFRL1, DHFR, CARM1, VEGFA, TLR7, TBK1, RAN, DVL1, RBBP4, PDGFA, NRP2, RAC1, FKBP1B, RDX, MYBL1, CKAP5, DEK, CREBZF, BCL6, ILK, TNF, PRKACB, MCL1, UHRF1, CXCL12, IL6R

Column: mmc5.xlsx-TotalGO-Unnamed_654
Caption: Multimedia component 5
Genes (84): FOXO3, BMP7, SNAI2, AKT2, ROS1, SOCS3, ANAPC1, PEA15, BACE1, TNF, NKX3-1, FLI1, SMURF1, SPRED2, ECM1, MYC, GRB10, CENPF, TNFSF13, VAV3, EXOSC2, TXNIP, MYBL1, TAF9B, ING4, CDKN1A, GSTP1, ALPK2, ATG4B, SNAI3, PSAP, ILK, NFYC, TNFSF11, ZNF652, ESRRA, SLC2A1, PCGF2, TET1, VIM, LCOR, AR, RASAL2, CD24, KCMF1, PTK2B, COL4A2, CREB1, ITGB3, ZNF83, BGLAP, PTCH1, MBNL3, SPRY2, MAP3K14, CHUK, CASP8, LDLR, LRIF1, GCFC2, SLC35F2, TLE4, FXN, INPP5D, BMAL1, PAK4, HDAC2, APAF1, SETD2, RORC, KDM5B, UHRF1, TAB3, CYP11B2, ESR1, MARCKS, SOD2, PIM1, HRAS, CDX2, MYD88, JARID2, CCN1, BMF
